Paper: PMC3955874 (part 3 of 3)
Gene lists read by software from the paper's tables and supplementary files (Rummagene). Names were converted to human gene symbols, whatever the organism studied; row order is not kept.

Column: Data_Sheet1.XLSX-Sheet1-kit_ligand
Caption: Click here for additional data file
Genes (485): ABL1 ADAM19 ADAMTS20 AKT1 ALCAM ALOX5AP AMACR ANAPC10 ANAPC11 ANGPTL5 ANKK1 ANPEP ARHGEF7 ASIP ATF4 BCL2 BCL2L1 BCOR BCR BIRC5 BMI1 BMP15 BMP4 BTK BTRC CALM1 CALML3 CALML5 CALML6 CAND1 CAND2 CARMIL3 CBL CCL11 CCL17 CCL2 CCL22 CCL27 CCL5 CCNA1 CCNA2 CCND2 CCND3 CCNE1 CCNF CCR3 CD14 CD164 CD19 CD1A CD2 CD300A CD33 CD34 CD38 CD40 CD44 CD58 CD68 CD7 CD80 CD83 CD86 CD9 CDC20 CDC25A CDC34 CDCA3 CDH20 CDK1 CDK2 CDKN1B CDKN2C CDT1 CFLAR CIAPIN1 CISH CKS1B CLEC11A CLU CMA1 COPS5 COPS8 CORO7 CPA3 CRKL CSF1 CSF1R CSF2 CSF2RA CSF3 CSF3R CSN2 CTNNB1 CTXN2 CUL1 CUL2 CUL3 CUL4A CUL4B CUL5 CUL7 CXCL12 CXCL8 CXCL9 CXCR4 DBF4 DBNDD2 DCT DDB1 DDI1 DDX39A DERL2 DES DKK1 DLGAP5 DNAI1 DND1 DOK1 DYNC1I2 EDN3 EGF ELOB ELOC ENG ENO2 EPO EPOR ETFA FAM187A FBH1 FBXL12 FBXL13 FBXL14 FBXL16 FBXL17 FBXL18 FBXL19 FBXL22 FBXL3 FBXL5 FBXL6 FBXL8 FBXO10 FBXO11 FBXO16 FBXO2 FBXO21 FBXO22 FBXO24 FBXO25 FBXO27 FBXO28 FBXO3 FBXO30 FBXO31 FBXO32 FBXO33 FBXO34 FBXO36 FBXO39 FBXO4 FBXO40 FBXO41 FBXO42 FBXO44 FBXO45 FBXO46 FBXO5 FBXO6 FBXO7 FBXO9 FBXW11 FBXW12 FBXW2 FBXW4 FBXW7 FBXW8 FBXW9 FCAR FER FGF1 FGF13 FGF2 FGF7 FGR FLG FLT1 FLT3 FLT3LG FN1 FOXO3 FSHR FUT4 FZR1 GAB2 GATA1 GATA2 GATA3 GDF9 GDNF GLMN GP1BA GRB10 GRB2 GSK3A GYPB GYPE HBG1 HBG2 HERC2 HGF HIF1A HMGA1 HMOX1 HNF1A HOXA9 HOXB4 HRAS ICAM1 IFI27 IFNG IGBP1 IGF1 IGF2 IL11 IL11RA IL12B IL13 IL15 IL1A IL1B IL1R1 IL2 IL2RA IL3 IL31 IL3RA IL4 IL4R IL5 IL5RA IL6 IL6R IL7 IL7R IL9 IL9R INHA INHBE INPP5D ITGA2B ITGA4 ITGA5 ITGAE ITGAL ITGAM ITGAV ITGAX ITGB1 ITGB2 ITGB3 IVL JAK1 JAK2 JAK3 KDM2B KDR KIT KL KLHL2 KLHL31 KLRC1 KLRD1 KMT5A KRAS KRT13 KRT14 KRT16 KRT19 KRT20 KRT7 LGSN LHCGR LHX8 LIF LRRC41 LTB4R LTB4R2 LY75 LYN MAEL MAP3K15 MAP3K6 MAPK3 MARCKS MATK MC1R MCL1 MET METAP2 MITF MKS1 MLANA MMP9 MOCOS MPL MUSK MYB MYC MYCBP2 NAE1 NAGPA NAMPT NANOG NCAM1 NCF4 NDUFA12 NEDD8 NF1 NFKBIA NGF NGFR NOTCH1 NR0B2 NRAS NSD1 OAS1 OCA2 OSM PAX3 PCGF1 PDE11A PDGFA PDGFRA PDGFRB PDGFRL PER2 PF4 PGF PHF7 PIK3C2A PIK3C2B PIK3CA PIK3CB PIK3CD PIK3IP1 PIK3R1 PILRB PIM1 PLCB1 PLCB2 PLCB3 PLCB4 PLCG1 PLEKHG7 PLK1 PLSCR1 PLSCR4 PMEL PMP2 POP1 POU3F2 POU5F1 PRG3 PRKN PROM1 PSMA7 PSMD14 PSMF1 PTEN PTGDS PTGS1 PTPN11 PTPN18 PTPN3 PTPN6 PTPRC RAC3 RAF1 RAG1 RAG2 RB1 RBX1 RET RGMA RIMS1 RNF11 RNF141 RNF31 RNH1 RPL5 RPS19 RPS20 RPS6 RPS6KA3 RPS6KB1 RPS6KB2 RRAGA S100B SARNP SH2B2 SH2B3 SHARPIN SHC1 SIAH1 SIGLEC7 SKP1 SKP2 SLC17A5 SLC24A4 SLC24A5 SLC25A44 SLC4A3 SMAD6 SMG1 SNAI2 SOAT1 SOCS1 SOCS6 SOS1 SOX2 SPI1 SPN SPRED1 SPRED2 SPRY1 SPRY4 SPTA1 SRC SRMS SST STAP1 STAT1 STAT3 STAT5A STAT5B STAT6 SUGT1 SUPT20H SYK SYNM SYS1 SYTL2 TAF4B TAL1 TBL1X TEC TFRC TGFB1 TGFB2 TGFBI THPO THY1 TMCC1 TMEM97 TNF TOP2B TPCN2 TPO TPSAB1 TPSB2 TPSG1 TSPY1 TTC9B TYR TYRP1 UBA3 UBA52 UBE2D1 UBE2D2 UBE2D3 UBE2M UBE2R2 UBE2V1 VAV1 VCAM1 VEGFA VHL VIM WDFY1 WEE1 ZC3HC1 ZFP42 ZNF346

Column: Data_Sheet1.XLSX-Sheet1-CLCF1
Caption: Click here for additional data file
Genes (104): ADAM12 ADAM8 AREG ARG1 BDNF CARD8 CCN4 CDC25A CDC42 CDH2 CHL1 CLC CLEC12A CLEC9A CNTF CNTFR COQ2 CPD CPSF4 CRLF1 CTF1 EBI3 EGF EGFR ENG EPHA5 ERBB2 ERBB4 FGF1 FGF20 FGF4 FGF5 GADD45B GDNF GPC1 GPRASP3 GRB2 HMGA1 HMGCR HRAS ICAM1 IL11 IL12B IL13RA1 IL17D IL1A IL21 IL6 IL6R IL6ST IL7R INA IPO5 IQCJ JAK1 JAK3 KRAS KRT1 LGALS3 LIF LIFR LRP5 LRP6 MAT1A MEGF10 MRGPRX2 MSMP MT-CYB NGFR NLK NMNAT1 NPTX1 NRAS NRCAM NRK NTM OSM OTUD7B PANX1 PARK7 PGF PTPA REX1BD RHBDF1 RHOA SAA1 SAA2 SAA4 SEMA4F SHC1 SLC25A36 SLC4A1 SNRNP40 SP2 STAT1 STAT3 SUPT7L TGFA TGFBI TGIF1 TNF TYK2 WNT5A ZNF23

Column: Data_Sheet1.XLSX-Sheet1-Il-1B
Caption: Click here for additional data file
Genes (493): A2M ACAN ACHE ACOD1 ACVR2A ACVRL1 ADAMTS3 ADAMTS4 ADAMTS5 ADRB2 AIM2 AKT1 ALOX5 ALOXE3 ANXA1 AOC3 APAF1 APBB1 APCS APOE APP APPL1 ARL14 ATF2 ATG16L1 AVP B2M BAMBI BCKDHA BCL2 BCL2A1 BCL2L13 BDKRB1 BDNF BIRC2 BIRC5 BLCAP C5AR1 C8A C8B C8G CALCA CANX CAPN2 CAPS CARD16 CARD8 CARD9 CASP1 CASP14 CASP2 CASP3 CASP4 CASP5 CASP8 CAST CCL1 CCL11 CCL13 CCL17 CCL2 CCL20 CCL22 CCL3L1 CCL4 CCL5 CCN1 CCR5 CCR6 CD14 CD19 CD1A CD2 CD207 CD28 CD33 CD4 CD40 CD40LG CD44 CD58 CD68 CD69 CD80 CD83 CD86 CD8A CDKN1A CEBPB CEBPD CFLAR CHUK CKAP2L CNTF COL1A1 COL1A2 COL2A1 CORT CRADD CRH CRHR1 CRHR2 CRP CSF1 CSF1R CSF2 CSF3 CX3CL1 CXCL1 CXCL10 CXCL2 CXCL3 CXCL5 CXCL6 CXCL8 CXCL9 CXCR1 CXCR2 CXCR3 CXCR4 CYFIP2 CYP1A1 CYP1A2 CYP2E1 CYP7A1 DCN DEFB1 DEFB103B DEFB104A DEFB4A DIRAS1 DUSP1 EDARADD EDN1 EFCAB8 EGF EGR1 ELN EPO ERCC5 ERG ESAM ESR1 F3 FADD FAP FAS FASLG FCER2 FGF1 FGF2 FGF7 FN1 FOS FOXP3 FUT1 FUT2 G0S2 GALP GAS6 GAST GBP1 GBP2 GBP3 GBP4 GBP5 GBP6 GBP7 GCFC2 GFAP GLI2 GLS GTPBP1 GZMB HAMP HDAC11 HDAC3 HDC HEMGN HGF HHAT HMGB1 HMOX1 HMOX2 HSPA4 HSPB1 ICAM1 ICAM2 IDO1 IFNA1 IFNAR2 IFNB1 IFNG IFNGR1 IGF1 IKBKB IKBKE IKBKG IL10 IL10RA IL10RB IL11 IL12A IL12B IL12RB1 IL12RB2 IL13 IL15 IL17A IL17F IL18 IL18BP IL18R1 IL18RAP IL1A IL1R1 IL1R2 IL1RAP IL1RAPL1 IL1RAPL2 IL1RN IL2 IL21 IL22 IL23A IL23R IL27 IL2RA IL2RB IL2RG IL3 IL32 IL33 IL33R IL36B IL36R IL4 IL4R IL5 IL6 IL6R IL7 IL9 INS IRAK1 IRAK2 IRAK3 IRAK4 IRF1 IRF3 IRF4 IRF5 ISYNA1 ITGA4 ITGA5 ITGAL ITGAM ITGAV ITGAX ITGB1 ITGB2 JAK2 JUN JUNB KAT5 KAT8 KITLG KL KLHL2 KLK2 KNG1 LBP LCN2 LEP LIF LIG4 LIPC LIPG LOX LSM11 LTA MADCAM1 MAP2K3 MAP2K6 MAP2K7 MAP3K1 MAP3K3 MAP3K7 MAP3K8 MAPK1 MAPK10 MAPK14 MAPK3 MAPK8 MAPK8IP2 MAPK9 MEFV MIF MMP1 MMP10 MMP12 MMP13 MMP14 MMP2 MMP3 MMP8 MMP9 MOCOS MPO MTDH MTHFR MUSK MX1 MYB MYC MYD88 NAIP NANOS1 NANOS2 NANOS3 NCF1 NCF4 NCKIPSD NCOR1 NDC80 NDUFAB1 NELFCD NFIC NFKB1 NFKB2 NFKBIA NFKBIB NFKBIZ NGF NKIRAS1 NKIRAS2 NLRC4 NLRP1 NLRP2 NLRP3 NOB1 NOD1 NOD2 NOS1 NOS2 NOS3 NOTCH1 NR2C2 NR3C1 NUDT6 OAF ORM1 ORM2 OSM P2RX7 PALM3 PCLAF PCSK7 PDGFA PDGFRB PELI1 PENK PICK1 PIK3CA PIK3R1 PLA2G1B PLA2G2A PLA2G4A PLAT PLAU PLAUR PLN PMAIP1 PMPCB POMC PPARG PRDM2 PRKACB PRKCA PRKCD PRKCE PRKCQ PRTN3 PTGDS PTGES PTGES2 PTGS1 PTGS2 PTHLH PTPRC PTX3 PYCARD RAB5B RAG2 REL RELA RELB RFC2 RGMA RGS16 RIPK1 RIPK2 RNF213 RORC RPAP2 RXRA S100B SAA1 SAA2 SAA4 SELE SELL SERPINA3 SERPINB6 SERPINE1 SETBP1 SFTPA1 SFTPA2 SIGIRR SIGLEC1 SLURP1 SMARCA2 SMPD2 SOCS3 SOD2 SPACA5 SPG7 SPHK1 SPI1 SPINK1 SPP1 SQSTM1 SSB STAT1 STAT3 STAT6 SUPT20H TAB1 TAB2 TAB3 TAC1 TANK TBX21 TEC TFRC TGFA TGFB1 TGFB2 TGFBI THBD THBS1 THPO TICAM2 TIMP1 TIMP2 TIMP3 TIRAP TLR1 TLR10 TLR2 TLR3 TLR4 TLR5 TLR6 TLR7 TLR8 TLR9 TNF TNFAIP2 TNFAIP3 TNFAIP6 TNFRSF11A TNFRSF11B TNFRSF13C TNFRSF1A TNFRSF1B TNFSF11 TNFSF13 TNIP2 TNIP3 TOLLIP TONSL TP53 TPGS2 TRAF1 TRAF2 TRAF6 TYK2 UBE2N VCAM1 VEGFA WDR48 ZNF675

Column: Data_Sheet1.XLSX-Sheet1-IL-1RN
Caption: Click here for additional data file
Genes (487): A2M ABCB1 ABHD6 ACAN ACAP1 ACE ADAM17 ADAM33 AGER AIF1 AKR1B1 ALDH2 ANGPT2 ANPEP ANXA10 ANXA11 APBB1 APOC3 APOE APP APPL1 AQP9 ARHGAP25 ARPC2 ATG16L1 ATP13A2 AVP B2M BACE1 BCKDHA BCS1L BIRC6 BLCAP BMP10 BPI BRD7 C1QTNF5 C5AR1 CA1 CALCR CAMP CAP1 CAP2 CAPS CARD16 CARD8 CARD9 CASP1 CASP14 CASP3 CASP5 CCDC6 CCL11 CCL18 CCL2 CCL3 CCL4 CCL5 CCN2 CCNY CCR2 CCR5 CCR6 CD14 CD19 CD1A CD1D CD207 CD274 CD276 CD28 CD3D CD4 CD40 CD40LG CD46 CD69 CD70 CD74 CD80 CD82 CD86 CDH2 CDK10 CDKAL1 CDKN1C CDSN CEACAM8 CIBAR2 CISH CKAP2L CLCA1 CLEC11A CLEC18A CLEC4A CNGA1 CNTN3 COG5 COL2A1 COL9A2 COL9A3 CORT CRH CRISP3 CRP CSF1 CSF2 CSF2RB CSF3 CSF3R CTLA4 CTSB CTSL CTXN2 CXCL1 CXCL10 CXCL12 CXCL5 CXCL8 CXCR2 CXCR3 CYFIP2 DAOA DGCR6 DHDDS DIRAS1 DISC1 DNPEP DNTT DPP10 DTNBP1 ECM1 EFCAB8 EIF2AK2 ELMO1 ENO2 ENPEP ENTR1 EPO ERG F10 F9 FCGR2A FGF2 FGG FHL2 FLT3LG FOXN2 FOXP3 FPR3 FSTL1 GABRA6 GABRP GAD2 GALNT7 GCFC2 GFAP GGT1 GLB1 GLI2 GOLGA4 GPSM1 GRIN1 GUSB GZMB HEMGN HERC2 HFE HLA-A HLA-B HLA-C HLA-DPB1 HLA-DQB1 HMGB1 HMMR HMOX1 HSPA1B HSPA1L ICAM1 ICOS IFNA1 IFNA13 IFNAR2 IFNB1 IFNG IFNGR1 IFNL2 IGBP1 IGF1 IGFBP1 IGFBP3 IKBKB IL10 IL10RA IL10RB IL12A IL12B IL12RB1 IL13 IL15 IL17A IL17F IL17RA IL17RC IL17RE IL17REL IL18 IL18BP IL18R1 IL18RAP IL19 IL1A IL1B IL1R1 IL1R2 IL1RAP IL1RAPL1 IL1RAPL2 IL2 IL21 IL21R IL22 IL22RA1 IL23A IL23R IL27 IL2RA IL3 IL33 IL33R IL36B IL36R IL4 IL4R IL5 IL6 IL6R IL7 IL9 IMPA2 INS INSC IPO5 IRAK1 IRAK3 IRAK4 IRF5 ITGA1 ITGA4 ITGA8 ITGAL ITGAM ITGAV ITGAX ITGB2 ITGB8 IVD JAK2 JUN JUNB KAT5 KLK2 KLK7 KPNA3 KRT14 KRT16 KRT17 KRT6A LAP3 LBP LCN2 LDB3 LEP LEPR LGALS1 LGALS13 LGALS4 LIFR LILRB4 LNPEP LPL LTA LTB LYZ MADCAM1 MAPK14 MAPK3 MAPK4 MAPK8 MBL2 MBTPS1 MBTPS2 MEFV MME MMP1 MMP12 MMP13 MMP3 MMP9 MNDA MPO MRC1 MTDH MUC12 MUC13 MUC17 MUC2 MUC3A MUC4 MUC5B MVK MXI1 MYD88 NBN NCF4 NCOR1 NCR3 NDUFAB1 NDUFV2 NEDD4L NELFCD NFKB1 NFKB2 NFKBIA NFKBIE NFKBIL1 NKX2-3 NLRC4 NLRP1 NLRP2 NLRP3 NOD1 NOD2 NOS1AP NPL NR5A2 NRDC OPRM1 OPTN P2RX2 P2RX7 P2RY6 PA2G4 PCCB PDCD1LG2 PDGFB PDGFRB PDZD2 PDZD4 PDZK1IP1 PFDN4 PHF11 PHOX2B PIK3C3 PIK3CG PIP4K2A PKD2 PKDREJ PLA2G1B PLA2G2A PLAUR PLEKHH2 PLPP3 PON1 PON2 POU2F1 POU5F1 POU5F1B PRKCD PRRC2A PSG4 PSTPIP1 PTGER2 PTGER4 PTGES2 PTGS1 PTGS2 PTPN2 PTPN22 PTPN6 PYCARD RAB27B RAB5B RAG2 RARG REG1A RIPK2 RLN2 RNF114 RNPEP RORC RPRM RPS6KA5 RSAD2 RTN3 RUNX2 S100A8 S100A9 SAA1 SAA2 SAA4 SCGB1A1 SECTM1 SELE SELL SERPINA1 SERPINA3 SERPINB7 SERPINF1 SGK1 SH2D1A SIGIRR SLAMF6 SLC10A1 SLC11A1 SLC20A1 SLC2A4 SLC5A11 SLC9A4 SMAD1 SMPD1 SMURF1 SNCG SOCS3 SOD2 SORD SP1 SPG7 SPI1 SPINK1 SPN SSB STAB1 STAT1 STAT3 STAT6 SYK TAC1 TBX21 TFG TG TGFB1 TGFBI TGM5 TIRAP TLR1 TLR10 TLR2 TLR3 TLR4 TLR5 TLR6 TLR7 TLR9 TMCC1 TMED1 TMOD2 TNF TNFRSF10A TNFRSF11B TNFRSF1A TNFRSF1B TNFRSF25 TNFRSF4 TNFSF11 TNFSF15 TNFSF4 TNIP3 TNKS TNKS2 TONSL TRAF4 TRAF6 TRIM21 TRIM27 TSHR TTC9B TYK2 UMOD VAMP3 VCAM1 VDR VEGFA VIL1 WDR48 YWHAH ZDHHC8

Column: Data_Sheet1.XLSX-Sheet1-IL-18
Caption: Click here for additional data file
Genes (488): ABCA1 ACACA ADAM17 ADIPOQ ADPGK AGTR1 AIF1 AIM2 AKT1 AKT3 ALOX5 ANG ANGPTL4 APAF1 APOBEC3F APOE APOH APPL1 AREG ARHGAP20 ARMC9 ARPC2 ATF4 ATG12 ATG16L1 ATG5 ATN1 AZU1 BABAM1 BACE1 BBS4 BCKDHA BCLAF1 BCO2 BIRC2 BIRC3 BLCAP BOK BSG BTC BTG3 BTK C1QTNF5 C3 C4A CACNA1B CARD16 CARD8 CARD9 CASP1 CASP14 CASP2 CASP3 CASP4 CASP5 CASP8 CASP9 CCL1 CCL11 CCL17 CCL18 CCL2 CCL20 CCL22 CCL24 CCL26 CCL3 CCL4 CCL5 CCL8 CCNY CCR3 CCR5 CCR6 CCR7 CD14 CD1A CD1D CD226 CD244 CD27 CD276 CD28 CD4 CD40 CD40LG CD44 CD68 CD69 CD74 CD79A CD80 CD83 CD86 CD8A CDC34 CDKN1A CEBPG CFHR3 CFLAR CIBAR2 CORT CR2 CRADD CREM CRH CRP CRYAB CSF1 CSF2 CSF3 CST3 CTLA4 CTNNB1 CTSB CTSK CTSL CX3CR1 CXCL10 CXCL11 CXCL16 CXCL2 CXCL8 CXCL9 CXCR2 CXCR3 CYFIP2 CYSLTR2 DAB1 DEFB4A DHDDS DIRAS1 DLL4 DNAJA2 EBI3 EDARADD EDC3 EDN1 EDNRB EFCAB8 EFEMP1 EIF2AK2 EIF6 ENO2 ENPEP ENTR1 EREG ETV1 EXOSC3 EXOSC4 FADD FAP FAS FASLG FCGR2A FCN2 FGF18 FGF2 FN1 FOXP3 FSCN1 FZD4 GADD45A GADD45B GADD45G GATA3 GBP5 GFAP GGT1 GK GLI2 GOLGA4 GPR132 GPR155 GPSM1 GZMA GZMB HAVCR1 HDAC11 HEMGN HERC2 HGF HLA-DRB1 HMCN1 HMGB1 HMOX1 HMOX2 HNRNPR HSF1 ICAM1 IFI16 IFI35 IFIH1 IFNA1 IFNA2 IFNAR1 IFNAR2 IFNG IFNGR1 IFNGR2 IFNL1 IGF1 IGF1R IGFBP1 IGFBP2 IGFBP3 IKBKB IKBKG IL10 IL10RA IL11 IL12A IL12B IL12RB1 IL12RB2 IL13 IL15 IL16 IL17A IL17F IL17RA IL17RE IL17REL IL18BP IL18R1 IL18RAP IL19 IL1A IL1B IL1R1 IL1R2 IL1RAP IL1RAPL1 IL1RAPL2 IL1RN IL2 IL20 IL21 IL22 IL23A IL25 IL27 IL27RA IL2RA IL2RB IL3 IL32 IL33 IL33R IL36A IL36G IL36R IL36RN IL37 IL38 IL4 IL4R IL5 IL6 IL6R IL7 IL9 IRAK1 IRAK2 IRAK3 IRAK4 IRF1 IRF5 IRF7 ISYNA1 ITGAL ITGAM ITGAX ITPR3 JAK2 JUN KIR2DL1 KIR2DL2 KIR2DL3 KIR2DL4 KIR2DS4 KIR3DL1 KIR3DL2 KIR3DL3 KLK2 KLRF1 KLRK1 LCN2 LCN6 LCN8 LDLR LEP LHX3 LIF LIPF LRP8 LSM11 LTA LTB LTB4R LTK MADCAM1 MAPK11 MAPK14 MAPK3 MAPK8 MAPK9 MARK2 MBTPS2 MEFV MIF MIPEP MMP1 MMP2 MMP3 MMP9 MNDA MPO MTDH MUC12 MUC13 MUC17 MUC2 MUC4 MX1 MXI1 MYD88 NANOS2 NCAM1 NCAPG2 NCF4 NCR1 NCR2 NCR3 NCS1 NELFCD NFATC4 NFKB1 NFKB2 NFKBIA NFKBIL1 NKX2-3 NLRC4 NLRC5 NLRP1 NLRP2 NLRP3 NOD1 NOD2 NOS2 OBP2A OBP2B OSTC P2RX7 PDC PDE6B PDGFB PDZK1IP1 PHRF1 PLAT PLEKHA1 PLEKHA8 PLPP3 PNN POLDIP3 POMC POU2F1 PPIH PPP2R1B PRF1 PRTN3 PTGFR PTGS1 PTGS2 PTH PTPN2 PTPN22 PTPRC PXK PYCARD PYDC1 RAB5B RAC3 RAD51AP1 RAG2 RAX2 REG1A RELA RIGI RIPK2 RNF112 RORC RPAP2 RPS6KA4 RUNX2 S100A9 SAA1 SAA4 SCD SELL SERPINA1 SERPINA2 SERPINE1 SH2B1 SH2D1A SIGIRR SIK2 SLAMF1 SLAMF6 SLC11A1 SLC2A9 SLC9A4 SMARCA2 SNX9 SOAT1 SOCS1 SOCS3 SOD2 SPECC1L SPI1 SPN SREBF1 STAT1 STAT2 STAT3 STAT4 STAT5A STAT6 STEAP4 SUPT20H SYK TACR1 TBX21 TCHH TCN1 TCN2 TENT5A TF TGFB1 TGFB2 TGFBI THSD4 TIMM8B TIRAP TLR1 TLR10 TLR2 TLR3 TLR4 TLR5 TLR6 TLR7 TLR8 TLR9 TNF TNFRSF11A TNFRSF11B TNFRSF13B TNFRSF1A TNFRSF1B TNFRSF25 TNFRSF4 TNFRSF9 TNFSF10 TNFSF11 TNFSF12 TNFSF13B TNFSF15 TNFSF4 TNIP3 TNXB TONSL TRADD TRAF6 TREX1 TRIM22 TSHB TXLNA TYK2 UBASH3B ULBP2 UNK VCAM1 VEGFA VEGFD VIL1 VLDLR YME1L1

Column: Data_Sheet1.XLSX-Sheet1-TPO
Caption: Click here for additional data file
Genes (427): A1BG ACACA ACHE ACKR3 ADAMTS13 ADGRG6 ADGRL1 ADGRL2 ADRB3 AFF2 AGTR1 AKT1 AMELX ANG ANGPTL3 ANKRD1 ANKRD2 ANKRD23 ANXA5 APOE AR ARHGAP35 ARHGEF12 ASXL1 ATM ATP2A3 ATXN2 ATXN2L AVIL BACH2 BANF1 BCKDHB BCL2L1 BCR BDNF BMP1 BMP2 BMP4 BMP7 BMPR1A BMPR2 BRAF BRD2 C5AR1 CARD8 CBL CBLB CBS CBX1 CBX5 CCL15 CCL18 CCL21 CCL27 CCL4 CCL5 CCNB1 CCND3 CCNF CCR2 CCR5 CCR7 CCR8 CD14 CD164 CD177 CD247 CD33 CD34 CD38 CD4 CD63 CD7 CD83 CD8A CDH17 CDH5 CEBPD CEBPE CFH CHI3L2 CIAPIN1 CKM CLCN2 CLTC CRKL CRLF2 CRYM CSF1 CSF2 CSF2RA CSF3 CSF3R CSRP3 CTNNB1 CTTN CXCL10 CXCL11 CXCL12 CXCL13 CXCL8 CXCL9 CXCR2 CXCR3 CXCR4 CXCR5 CYP19A1 DDX39A DEFB103A DEFB103B DIO1 DIO2 DIO3 DKC1 DKK1 DNAI1 DNM1 DNMT3B DPM1 DUSP2 DYNLL1 EEA1 EFNB2 EGF EGFR EIF4G1 EIF4G3 ELANE ENO3 EP300 EPHB3 EPO EPOR ETS1 ETV6 F2 F2R F5 F9 FBLN2 FECH FER FGF2 FGFR2 FLT1 FLT3 FLT3LG FLT4 FMR1 FN1 FPR1 FPR2 FPR3 FSTL3 GAB1 GAB2 GABPA GABPB1 GALC GATA1 GATA2 GDF2 GDF5 GHR GP1BA GP6 GP9 GPHB5 GPR180 GPX1 GRB10 GRB2 GRHL3 GSC GTF2A1 GTF2A1L GTF2A2 GYPB GYPE HDC HGF HIF1A HMBS HOXA9 HOXB4 HRAS HSPA8 IER3 IFNA1 IFNG IGF2BP1 IL11 IL11RA IL1A IL1B IL2RB IL3 IL3RA IL4 IL4R IL5RA IL6 IL6R IL7 IL7R IL9 INHBE INS INSR IRF2 IRS2 ISYNA1 ITCH ITGA1 ITGA2B ITGA4 ITGA5 ITGAM ITGB2 ITGB3 IVNS1ABP IYD JAK1 JAK2 JAK3 KAT5 KDM3B KDR KIT KITLG KL KLK3 KRT10 LAT LCK LDHA LDHAL6A LDHAL6B LDHB LDHC LEP LIF LILRB4 LMNA LMO2 LOX LYL1 LYN MAFG MAFK MAPK3 MARCKS MASTL MECOM MET MGP MKS1 MLC1 MLX MMP2 MMP9 MOS MPI MPL MRPL11 MRS2 MYB MYC MYH7 NAAA NCAM1 NCF4 NFE2 NFE2L1 NFE2L2 NFE2L3 NFIB NFKBIA NIPBL NOG NPY NPY1R NPY2R NSG2 NTS NUDC OLFM2 OLFM4 OSM P2RX1 P2RY8 PARVB PBRM1 PDGFB PDGFRA PDGFRB PELO PF4 PGF PIM1 PITX2 PLCG1 PLEK PLK3 PLSCR1 PNN PPBP PRB1 PRDX5 PRKAA1 PRL PRLR PROM1 PRRX2 PSMA7 PSMC5 PTK2B PTPRC RAF1 RAP1B RARS1 RBM39 RFC4 RGMA RGS18 RNF2 RPS23 RPS6KA3 RPS6KB2 RUNX1 SARNP SECISBP2 SELENOW SELP SERINC1 SERINC5 SERPINC1 SH2B3 SH2D1A SH3GL2 SH3GL3 SH3KBP1 SHC1 SHH SLC10A2 SLC16A2 SLC36A1 SLC5A5 SLC5A8 SLC6A1 SLC6A13 SNAPC4 SNN SOAT1 SOCS1 SOCS5 SOCS6 SOCS7 SOX2 SP1 SPARC SRC STAT1 STAT2 STAT3 STAT5A STAT5B STAT6 STK10 SUGT1 SUPT20H SYK SYNM SYS1 TAP1 TAT TBP TERF1 TERT TET2 TG TGFB1 THBS1 THRA THRB THRSP THY1 TIMP3 TINF2 TLR4 TMEM185A TNF TNFRSF11B TNFSF13 TNIK TP63 TPO TRAT1 TRH TRIM25 TSHB TSHR TTR TUBB1 TWF1 TXNRD2 TYK2 UBA52 UCP1 UROD USF1 USP33 UTP25 VAV1 VEGFA VEGFC VHL VPS4A VWCE VWF WAS WNT2 WRAP53 WSB1 YY1 ZFPM1 ZNF185

Column: Data_Sheet1.XLSX-Sheet1-Il-4
Caption: Click here for additional data file
Genes (478): A2M ACE2 ADAM33 ADCY10 AHCYL2 AICDA ALOX15 ALOX15B ALOX5AP ANPEP ARHGEF7 B3GAT1 BCL2 BCL6 BDNF BLCAP BOC BRINP3 BSPH1 BTK C5AR1 CACNB4 CADM1 CAPSL CBL CCL1 CCL11 CCL13 CCL17 CCL18 CCL19 CCL2 CCL20 CCL22 CCL23 CCL24 CCL25 CCL26 CCL3 CCL4 CCL5 CCL7 CCN2 CCND1 CCR1 CCR2 CCR3 CCR4 CCR5 CCR6 CCR7 CCR8 CCR9 CD14 CD163 CD19 CD1A CD1B CD1C CD1D CD2 CD200R1 CD207 CD209 CD22 CD27 CD274 CD28 CD33 CD34 CD36 CD38 CD3D CD4 CD40 CD40LG CD44 CD46 CD5 CD53 CD58 CD68 CD69 CD7 CD70 CD72 CD79A CD80 CD81 CD83 CD86 CD8A CDH1 CEACAM21 CEBPB CFHR1 CHI3L2 CHID1 CISH CLEC4A CLEC4C CLEC4G CMA1 CNR1 COL1A1 COL1A2 CR2 CSF1 CSF1R CSF2 CSF2RA CSF2RB CSF3 CTLA4 CTXN2 CX3CL1 CXCL10 CXCL11 CXCL12 CXCL5 CXCL8 CXCL9 CXCR1 CXCR2 CXCR3 CXCR4 CXCR5 CXCR6 CYFIP2 CYP2E1 CYSLTR1 CYSLTR2 DCN DEFB103B DEFB4A DGKZ DOCK10 DOK2 DPP10 DPP4 DPT DSG3 EGF ENPP3 ENTPD1 ERG ESM1 ETS1 F3 FAS FASLG FCAMR FCAR FCER1A FCER2 FCGR1A FCGR2A FCGR2C FCGR3A FCGRT FCN2 FCRL4 FCRLA FCRLB FES FGF7 FLG FLNC FOS FOXP3 GALNT7 GAPDH GATA3 GCSAM GIMAP1 GLI2 GRB2 GZMA GZMB HDC HEMGN HLA-A HLA-DPB1 HLA-DRB1 HLA-G HNRNPD HNRNPDL HOXC4 HSD3B1 HSPA4 ICAM1 ICAM3 ICOS ICOSLG IDO1 IFNA1 IFNA2 IFNAR1 IFNB1 IFNG IFNGR1 IFNL1 IFNL2 IFNL3 IFNLR1 IGIP IL10 IL10RA IL10RB IL11 IL12A IL12B IL12RB1 IL12RB2 IL13 IL13RA1 IL13RA2 IL15 IL16 IL17A IL17RB IL18 IL18BP IL18R1 IL18RAP IL19 IL1A IL1B IL1R1 IL1R2 IL1RN IL2 IL20 IL21 IL21R IL22 IL23A IL23R IL24 IL25 IL27 IL2RA IL2RB IL2RG IL3 IL33 IL3RA IL4R IL5 IL6 IL6R IL7 IL7R IL9 IL9R INPP5D INSR IRF1 IRF4 IRF7 IRS1 IRS2 IRS4 ISYNA1 ITGA1 ITGA4 ITGAL ITGAM ITGAX ITGB1 ITGB2 ITSN2 JAK1 JAK2 JAK3 JUN KIT KITLG KLK3 KLRB1 KLRD1 KRT72 LAG3 LAMP3 LATS1 LATS2 LCK LECT2 LGALS14 LGALS9 LIF LILRA2 LILRA6 LILRB2 LILRB3 LILRB4 LMNA LOXL1 LTC4S LY75 MAF MAP2K1 MAPK14 MARCKS MBP MED12L MICA MLANA MLLT1 MMP1 MMP19 MMP3 MOCOS MRC1 MS4A1 MS4A2 MTDH MUC1 MUC2 MUC5B MUCL3 MYC MYCT1 NANOS2 NAT10 NCAM1 NCKIPSD NCOA1 NCOR2 NDUFAF1 NELFCD NFATC1 NFATC2 NFATC3 NFKB1 NFKB2 NGFR NOD2 NOS2 NTN4 OAS1 OPN1SW ORAI1 OSM OSTC P4HA2 PAX2 PAX5 PCLAF PDLIM7 PHF11 PIBF1 PIGR PIK3CA PIK3CD PIK3R1 PIM1 PIM2 PKD2L1 PMEL PPARG PPARGC1A PPARGC1B PPRC1 PRDM1 PTGDR PTGDR2 PTGS2 PTPN6 PTPRC PTPRN RAB5B RELA RELB RGMA RHOJ RNASE2 RNASE3 RNF114 RNF128 RPTOR SART3 SATB1 SCARA3 SCD5 SDK2 SEL1L SELE SELL SELP SERPINB4 SETBP1 SHC1 SLC22A4 SLC22A5 SLC25A44 SLC27A3 SLURP1 SNRPB SOCS1 SOCS3 SOCS5 SOCS7 SORT1 SOS1 SPINK5 SPN SPRR2B STAB1 STAT1 STAT2 STAT3 STAT4 STAT5A STAT6 STIM1 STMN1 SULT1A1 SULT1A2 SUPT20H SUPT7L SYK TBX21 TCF7 TCHH TCN1 TCN2 TEC TFDP3 TFRC TGFB1 TGFB2 TGFBI TIMP2 TLR1 TLR2 TLR3 TLR4 TLR7 TLR8 TLR9 TMCC1 TMEFF1 TNC TNF TNFAIP3 TNFRSF11A TNFRSF11B TNFRSF13B TNFRSF13C TNFRSF1A TNFRSF1B TNFRSF4 TNFRSF8 TNFRSF9 TNFSF13B TNFSF4 TNFSF8 TNIP1 TNR TONSL TOR1A TP53 TPSG1 TRA TSLP TSPYL2 TTC9B TXLNA TYK2 UBASH3B USP17L2 VCAM1 VEGFA XCL1 YY1 ZNF304 ZNF350

Column: Data_Sheet1.XLSX-Sheet1-Il-21
Caption: Click here for additional data file
Genes (439): ACOT7 ACVRL1 ADA ADAD1 ADAM33 AFF3 AFP AGTR1 AHR AICDA AKT1 ALB ALK APOE APP ARG1 BACE1 BACH2 BATF BATF3 BCL2 BCL2L1 BCL2L11 BCL6 BCL7A BCR BHLHE40 BHLHE41 BLTP1 BMAL1 BMP10 BMP3 BMP4 BMP7 BMPR2 BNIP3 BOC BTLA C15orf62 C1QTNF6 CAMP CARD9 CASR CCL13 CCL20 CCL21 CCL23 CCL4 CCL5 CCND2 CCR10 CCR5 CCR6 CCR7 CD180 CD19 CD1A CD1D CD207 CD226 CD27 CD274 CD28 CD34 CD38 CD4 CD40 CD40LG CD44 CD69 CD70 CD79A CD80 CD84 CD86 CD8A CDC42 CDK2 CDKAL1 CDKN1B CDSN CHIA CIITA CISH CLCF1 CNTFR CNTN2 COG6 COL4A1 CORIN CRH CRKL CRP CRTC1 CRY1 CSF2 CTLA4 CTSH CXCL10 CXCL11 CXCL8 CXCL9 CXCR4 CXCR5 DDX5 DEF6 DGKA DMD DNTT DROSHA DUSP5 EBI3 EDN1 ELOVL6 ENG EOMES EP300 EPS15 ESR1 ETS1 FABP5 FASLG FBN1 FER FGF1 FLT3LG FN1 FOS FOXO3 FOXO4 FOXP3 FURIN GALNT2 GAST GATA3 GDF11 GDF15 GNLY GPR183 GRB2 GRK6 GZMA GZMB H4C9 HAMP HCST HDAC9 HIF1A HLA-A HLA-B HLA-C HM13 HMMR HNF1B HR HRAS HRK HSP90AA1 ICOS ICOSLG ID2 IFITM1 IFNA1 IFNAR1 IFNAR2 IFNB1 IFNG IFNGR1 IGF1 IGFBP1 IGFBP3 IKZF1 IL10 IL10RA IL10RB IL12A IL12B IL12RB2 IL13 IL13RA1 IL13RA2 IL15 IL15RA IL16 IL17A IL17D IL17F IL17RA IL17RC IL18 IL18R1 IL18RAP IL19 IL1A IL1B IL1RN IL2 IL20 IL20RA IL20RB IL21R IL22 IL22RA1 IL23A IL23R IL25 IL26 IL27 IL27RA IL2RA IL2RB IL2RG IL3 IL31 IL32 IL33 IL4 IL4R IL5 IL6 IL6R IL6ST IL7 IL7R IL9 IL9R INS IRF1 IRF4 IRF5 IRF8 ITGA1 ITGAL ITGAX ITGB6 JAK1 JAK2 JAK3 JUN JUNB JUND KIF5A KITLG KLF12 KLRB1 KLRC1 KLRD1 KLRK1 KRT14 KRT16 KRT17 KRT5 KRT6A LATS1 LATS2 LCK LCP1 LDB3 LHFPL6 LILRB1 LMO2 LPP LTBR LY6D MAF MAP3K8 MAPK8 MCF2 METAP2 MGP MICA MLANA MME MMEL1 MMP12 MMP3 MMP9 MOG MS4A1 MX1 MYBL1 MYD88 MYO9B NAA50 NCAM1 NCR1 NCR2 NCR3 NFATC1 NFATC2 NFIL3 NOD2 NOS1AP NPAS2 NPL NPR2 NPRL3 NR1D1 NR1D2 ONECUT1 PDCD1 PDCD1LG2 PDCD2 PDCD4 PDGFRA PDLIM7 PDX1 PER1 PER2 PER3 PFKFB3 PGK1 PITX2 PLAU PLEK PMEL PML POMC POU2F2 POU5F1 POU5F1B PRAM1 PRDM1 PRDX5 PREP PRKCQ PRKN PROX1 PTPN22 PTPRC RAC1 RAF1 RAG2 RARA RC3H1 REN RETNLB RGS1 RHOH RING1 RNF114 RNF31 ROCK2 RORA RORB RORC S100A8 S100A9 SCARA3 SCHIP1 SDK2 SELL SELPLG SH2B3 SH2D1A SHC1 SLC39A14 SMAD1 SMAD2 SMAD3 SMAD4 SMAD5 SMAD7 SNRNP70 SOCS1 SOCS2 SOCS3 SPPL2A SST STAT1 STAT2 STAT3 STAT4 STAT5A STAT6 STX17 SUPT20H SWAP70 TAGAP TBX21 TCL1A TF TGFA TGFB1 TGFB2 TGFB3 TGFBI TGFBR1 TGFBR2 TGM2 THBS1 TIGD7 TIPE3 TIRAP TLN1 TLR1 TLR2 TLR4 TLR6 TLR7 TLR9 TMEFF1 TNF TNFAIP3 TNFRSF11A TNFRSF11B TNFRSF13B TNFRSF13C TNFRSF14 TNFRSF18 TNFRSF1B TNFRSF25 TNFRSF4 TNFRSF9 TNFSF11 TNFSF13B TNFSF15 TNFSF9 TNR TOR1A TRAF1 TSLP TSPYL2 TYROBP UGCG UGT8 ULBP3 USP8 VDR VEGFA VIPR2 WSB2 XBP1 YME1L1 ZAP70 ZBP1 ZBTB16 ZFYVE9 ZNF229

Column: Data_Sheet1.XLSX-Sheet1-IL-5
Caption: Click here for additional data file
Genes (486): ADAM33 ADCY10 ADCYAP1 ADRB2 AKAP5 ALOX15 ALOX5 ALOX5AP ALPI ALPL AOC2 APOE BAMBI BANF1 BCL6 BIRC3 BIRC5 BOC BTK C3AR1 C5AR1 CAMK1D CARD8 CASP1 CBLB CCL1 CCL11 CCL13 CCL17 CCL18 CCL19 CCL2 CCL20 CCL22 CCL24 CCL26 CCL4 CCL5 CCL7 CCL8 CCND1 CCND3 CCNY CCR1 CCR2 CCR3 CCR4 CCR5 CCR6 CCR7 CCR8 CD14 CD19 CD1A CD1D CD2 CD27 CD274 CD276 CD28 CD34 CD38 CD3D CD3E CD4 CD40 CD40LG CD44 CD5 CD58 CD69 CD72 CD74 CD79A CD80 CD83 CD86 CD8A CDC25C CEBPB CEBPE CEMP1 CFD CFP CHIA CIBAR2 CIITA CISH CLEC16A CNTF CNTN2 COL17A1 COL1A1 CRLF2 CSF1 CSF1R CSF2 CSF2RA CSF2RB CSF3 CTLA4 CX3CL1 CX3CR1 CXCL10 CXCL11 CXCL8 CXCL9 CXCR2 CXCR3 CXCR4 CXCR5 CYFIP2 DCX DGAT2L6 DNER DNM2 EBI3 EFNA2 EGF ENTR1 EPO EPOR EPX ERG ETS1 ETS2 FAS FASLG FCER2 FCGR2A FCN2 FIP1L1 FLNC FLT3 FOS FOXP3 FUT7 FYN GABRA1 GALNT2 GATA1 GATA3 GATA4 GEN1 GLRA1 GPC5 GPR132 GPR135 GPR84 GPSM1 GRK2 GSK3A GTF2IRD2 GZMB HCK HDAC1 HLA-C HLA-DQB1 HMGB1 HNMT HOMER2 HOMER3 HRH4 ICAM1 ICOS ICOSLG IDO1 IFNA1 IFNA2 IFNAR1 IFNAR2 IFNB1 IFNG IFNGR1 IFNL1 IGBP1 IGF1 IL10 IL10RA IL10RB IL11 IL11RA IL12A IL12B IL12RB1 IL12RB2 IL13 IL13RA1 IL13RA2 IL15 IL16 IL17A IL17B IL17C IL17D IL17F IL17RA IL17RB IL17RC IL17RE IL17REL IL18 IL18BP IL18R1 IL18RAP IL19 IL1A IL1B IL1R1 IL1R2 IL1RAP IL1RN IL2 IL21 IL22 IL23A IL23R IL25 IL27 IL2RA IL2RB IL2RG IL3 IL33 IL33R IL3RA IL4 IL4R IL5RA IL6 IL6R IL6ST IL7 IL7R IL9 IL9R IRAK1 IRAK4 IRF1 IRF2 IRF7 IRF8 ITGA4 ITGAL ITGAM ITGAX ITGB1 ITGB2 ITK ITSN2 JAK1 JAK2 JAK3 JCHAIN JUN JUNB KAT5 KCNS3 KIT KITLG KLHL27 KLRB1 LAMP3 LAT LATS1 LATS2 LAX1 LCK LGALS14 LGALS3 LIF LIFR LIME1 LRRC23 LTA LYN MADCAM1 MAEL MAF MAP2K1 MAP3K8 MAPK14 MAPK3 MAPK8 MBP MED28 METTL1 MICOS13 MIF MLN MMP12 MMP9 MNX1 MOCOS MOG MS4A2 MSR1 MUC12 MUC13 MUC17 MUC5B MUC7 MUCL3 MYC MYCT1 MYD88 NAT10 NCF1 NCF2 NCF4 NCOA5 NCOR2 NELFCD NF1 NFATC1 NFATC2 NFATC2IP NFATC3 NFATC4 NFIA NFKB1 NKX2-3 NLRP3 NOD1 NOD2 NOX3 NUCB1 OAS1 OLIG1 OSM P4HA2 PAG1 PCLAF PDCD1 PDCD1LG2 PDE4A PDE4B PDE4C PDE4D PDGFRA PDZK1IP1 PF4 PHF11 PIAS3 PIM1 PLP1 PMCH PPBP PPP3R1 PRDM1 PRG3 PSMD4 PTAFR PTER PTGDR PTGDR2 PTGDS PTGS2 PTPRC RAD50 RAF1 RAG2 RASGRP4 REL RETNLB RFX3 RHOJ RICTOR RNASE2 RNASE3 RORC RPS14 RRAGA RRN3 RTN4IP1 SATB1 SCGB1A1 SCGB3A2 SDC1 SDCBP SDK2 SELE SELL SELP SELPLG SERPINB1 SERPINB10 SERPINB11 SERPINB12 SERPINB13 SERPINB2 SERPINB3 SERPINB4 SERPINB5 SERPINB6 SERPINB7 SERPINB8 SERPINB9 SETBP1 SFTPD SH2D1A SHARPIN SHC1 SIGLEC8 SIT1 SLAMF1 SLC22A4 SLC22A5 SLC25A44 SLC39A14 SLC6A20 SMAD4 SMPD1 SOCS3 SOCS5 SOX4 SPG7 SPI1 SPN SPRED1 SPRED2 SPRY1 SRC STAT1 STAT2 STAT3 STAT4 STAT5A STAT5B STAT6 STK4 SUPT20H TBX21 TCHH TCN1 TCN2 TF TGFB1 TGFBI TIMM9 TLR10 TLR2 TLR3 TLR4 TLR5 TLR6 TLR7 TLR9 TMEFF1 TNF TNFRSF13C TNFRSF18 TNFRSF1A TNFRSF1B TNFRSF4 TNFRSF8 TNFRSF9 TNFSF11 TNFSF13 TNFSF15 TNFSF4 TNFSF8 TNIP3 TNR TPSG1 TRA TRAF5 TRAF6 TRAT1 TRIM10 TRIM15 TRIM26 TSLP TSPO TSPYL2 TXK TXLNA TYK2 UBASH3B UNC119 VCAM1 VTCN1 WDR48 YY1 ZBTB32 ZC3H12A

Column: Data_Sheet1.XLSX-Sheet1-IL12
Caption: Click here for additional data file
Genes (441): ABCB1 ACY1 ADAD1 ADCYAP1 ADRB1 ADRB2 AGTR1 ALOX15B APCS APOE APPL1 ARPC2 ATG16L1 ATG5 BACE1 BAX BGN BIRC5 BLTP1 BMP2 BTK C1QA C1S C4A C5AR1 CA9 CACNA1D CANX CARD8 CARD9 CASP1 CASP3 CASP9 CAVIN1 CCL11 CCL15 CCL16 CCL17 CCL19 CCL20 CCL21 CCL22 CCL24 CCL25 CCL3 CCL4 CCL5 CCL7 CCNC CCND1 CCNY CCR2 CCR3 CCR5 CCR6 CCR7 CCT7 CD14 CD19 CD1D CD209 CD276 CD28 CD3D CD4 CD40 CD44 CD47 CD58 CD6 CD74 CD79A CD80 CD86 CD8A CDC25C CDH17 CDH2 CDK17 CDK18 CDK2 CDK2AP1 CEBPB CFB CFD CFTR CIBAR2 CIITA CLEC12A CLEC16A CLEC9A CNOT8 CNTF CNTFR CNTN2 CNTN3 CORT CRP CRYAB CSF1R CSF2 CSF3 CSF3R CST3 CTLA4 CTNNB1 CTSB CXCL10 CXCL12 CXCL13 CXCL6 CXCL8 CXCR1 CXCR2 CXCR3 DLAT DNMT1 DNTT E2F5 EBI3 EEF1D EFNB1 EFNB3 EGF EGR1 EIF5A ENTR1 EOMES EP300 EPHA2 EPO EPS15 ERCC1 EREG ESR1 F10 FASLG FCER1A FCGR2A FCGR2B FCN2 FGF13 FGF3 FGFBP1 FGR FHL2 FOS FOXO4 FOXP3 FST GADD45B GADD45G GAP43 GDF15 GLI2 GLRA1 GPC5 GPSM1 GRIA1 GSK3A GSK3B GZMA GZMB HBG1 HBG2 HDAC1 HERC2 HES5 HGS HLA-A HLA-B HLA-C HLA-DQA1 HLA-DQB1 HLA-DRA HLA-DRB1 HLA-DRB5 HMOX2 HRAS HSP90AA1 HSPG2 HSPH1 ICAM1 ICOS IFNA1 IFNA2 IFNAR1 IFNAR2 IFNB1 IFNG IFNGR1 IFNGR2 IFNL1 IGBP1 IGF1 IKBKB IL10 IL10RA IL10RB IL11 IL12B IL12RB1 IL12RB2 IL13 IL15 IL17A IL17B IL17C IL17D IL17F IL17RA IL17RB IL17RE IL17REL IL18 IL18BP IL18R1 IL18RAP IL19 IL1A IL1B IL1R1 IL1RN IL2 IL21 IL22 IL23A IL23R IL25 IL27 IL27RA IL33 IL33R IL3RA IL4 IL4R IL5 IL6 IL6R IL6ST IL7R INPP5D INS IRAK3 IRAK4 IRF1 IRF3 IRF5 IRF7 IRF8 ISG15 ITGA4 ITGAM ITGAX ITGB2 JAG1 JAK1 JAK2 JUN KCNA1 L1CAM LAMC1 LBR LCK LEP LEPR LIF LIFR LIN28A LOX LPP LY75 MADCAM1 MAF MAFB MAP3K8 MBL2 MBP MEFV METTL1 MICA MIF MMP7 MMP9 MOG MPHOSPH9 MRC1 MS4A2 MUC12 MUC13 MUC17 MUC2 MUC3A MUC4 MUC5B MXI1 MYD88 MYO9B NANOG NCAM1 NCAPG2 NCF4 NCR1 NCR2 NCR3 NF2 NFKB1 NFKB2 NFKBIA NGFR NKX2-3 NLRP3 NOD1 NOD2 NOS1AP NOS2 NOTCH1 NPL NPY NR3C1 NR6A1 NRG1 NRP1 OAS1 OCM OLIG1 OSM PDC PDCD1 PDCD4 PDGFB PDZK1IP1 PHOX2B PIAS3 PLA2G1B PLA2G2A PLK2 PLP1 PLXNB3 PPARGC1A PREP PTGS2 PTMA PTN PTPN2 PTPN6 PTPRC PTX3 RAC1 RAG1 RAG2 RAPH1 REG1A REL RELA RELB RGS1 RORC RPL28 RPS14 RPS19 RPS6KA3 RTN4 RUNX1 S100A9 S1PR2 SAA1 SCARB2 SCHIP1 SDCBP SELL SERPINA1 SFTPB SH2B3 SLC11A1 SLC22A4 SLC22A5 SLC9A4 SMAD1 SMAD3 SNRPD2 SOCS1 SOCS2 SOCS3 SOX2 SP100 SPHK2 SPI1 SPIB SPN STAB1 STAT1 STAT3 STAT4 STAT5A STAT6 SUPT20H SYK TAGAP TBX21 TCN2 TFRC TGFB1 TGM2 THY1 TIRAP TLR10 TLR2 TLR3 TLR4 TLR7 TLR8 TLR9 TMSB10 TNF TNFRSF10A TNFRSF10B TNFRSF10D TNFRSF18 TNFRSF1A TNFRSF25 TNFSF10 TNFSF15 TNIP1 TNPO3 TOR1A TP73 TRAF6 TRIM10 TRIM15 TRIM26 TRIO TYK2 UBASH3B VCAM1 VCP VDR WASF1 WDR48 XPA ZKSCAN7

Column: fimmu-05-00115.nxml--Abbreviation
Caption: 4. Thirty-two genes were predicted to have functional associations with all three cytokines (Table **3**)  List of interactors common to EPO, LIF, and IL-11BCL2CSF2EFNB1EP300FOSL1IGF1IL10IL12BIL1AIL1BIL2IL3IL6IL6RIL7INSJAK2JUNLIFROSMPTHPTPN6PTPRCSMAD1SOCS3SOD1SOD2STAT1STAT3STAT5ATGFB1TNF
Genes (24): BDNF CLCF1 CNTF CTF1 EPO IL10 IL11 IL12A IL18 IL1A IL1RN IL2 IL3 IL4 IL5 IL6 KITLG LEP LIF NGF OSM PRL THPO TNF

Column: fimmu-05-00115.nxml--Gene_symbol
Genes (32): BCL2 CSF2 EFNB1 EP300 FOSL1 IGF1 IL10 IL12B IL1A IL1B IL2 IL3 IL6 IL6R IL7 INS JAK2 JUN LIFR OSM PTH PTPN6 PTPRC SMAD1 SOCS3 SOD1 SOD2 STAT1 STAT3 STAT5A TGFB1 TNF

Column: Data_Sheet2.XLSX-Sheet1-Genes
Caption: Click here for additional data file
Genes (296): A2M ABCF1 ACE2 ACKR1 ACVR1 ADA ADIPOQ ADORA2A ADORA2B ADRB2 AGER AGT AGTR1 AIF1 AKT1 ALOX15 ALOX5 ANXA1 AOC3 APCS APOA2 APOE ATRN AZU1 BCL6 BDKRB1 BMP2 BMP6 C1QA C1S C3 C3AR1 C4A C4B C4BPA C5 C8A C8B C8G CALCRL CASP6 CCL11 CCL13 CCL16 CCL17 CCL18 CCL19 CCL2 CCL20 CCL21 CCL22 CCL23 CCL24 CCL25 CCL26 CCL3 CCL3L1 CCL4 CCL5 CCL7 CCL8 CCR1 CCR2 CCR3 CCR4 CCR5 CCR7 CD14 CD163 CD180 CD24 CD276 CD40 CD40LG CD44 CD46 CD55 CEBPB CFB CFD CFH CFHR1 CFP CHRNA7 CIITA CLEC7A CLU CMA1 CNR2 CR1 CR2 CRH CRP CX3CL1 CXCL1 CXCL10 CXCL11 CXCL13 CXCL2 CXCL3 CXCL6 CXCL8 CXCL9 CXCR1 CXCR2 CXCR4 CYBA CYBB CYSLTR1 EDNRA ELANE EPHX2 F11R F2 F2R F3 F8 FABP4 FAS FASLG FCER1A FCER1G FCN2 FN1 FOS FPR2 GAL GHRL GHSR GPX1 HDAC4 HDAC5 HDAC9 HIF1A HMOX1 HRH4 IDO1 IFNA2 IFNG IGFBP4 IL10 IL10RB IL13 IL15 IL17A IL17B IL17C IL17D IL17F IL18RAP IL1A IL1B IL1RAP IL1RN IL2 IL20 IL20RB IL22 IL23A IL23R IL25 IL27 IL2RA IL36A IL5 IL6 IL6R IL6ST IL9 INS IRAK2 IRF7 IRGM ITCH ITGA2 ITGAL ITGB2 ITGB6 JAK2 KL KLKB1 KNG1 KRT1 LBP LTA4H LTB4R LY75 LY96 LYN LYZ MAP2K3 MBL2 MEFV MIF MMP25 MS4A2 MYD88 NCR3 NDST1 NFATC3 NFATC4 NFE2L1 NFKB1 NFKBID NFKBIZ NGF NLRC4 NLRP3 NOD1 NOX1 NOX4 NPY5R OLR1 ORM1 ORM2 OSM OSMR P2RX1 P2RX7 PDPN PLA2G2A PLA2G4A PPARG PRDX2 PRDX5 PRKCA PROK2 PTAFR PTGER3 PTGS2 PTX3 PXK RAC1 REG3A REG3G RELA RIPK2 RXRA S100A12 S100A8 S100A9 S1PR3 SAA1 SAA2 SAA4 SCG2 SCGB1A1 SCN9A SELE SELP SERPINA1 SERPINA3 SERPINC1 SERPINF1 SGMS1 SIGIRR SIGLEC1 SLC11A1 SMAD1 SPN SPP1 STAB1 STAT3 STAT5A STAT5B TAC1 TACR1 TF TFRC TGFB1 TGM2 THBS1 TICAM1 TICAM2 TIRAP TLR1 TLR10 TLR2 TLR3 TLR4 TLR5 TLR6 TLR7 TLR8 TLR9 TNF TNFAIP6 TNFRSF1A TNFRSF1B TNFRSF4 TNFSF4 TOLLIP TP73 TRPV1 UCN ZFP36
